Paper: PMC9254501 (part 6 of 9)
Gene lists read by software from the paper's tables and supplementary files (Rummagene). Names were converted to human gene symbols, whatever the organism studied; row order is not kept.

Column: mmc5.xlsx-AS_events_s3_vs_s2-Unnamed_1
Caption: Table S5
Genes (2024): TRIM16, ZCWPW2, MPST, LCA5L, TSPAN18, ZNF213, DDIT3, PDPK1, NFATC4, IQCH, DCAF5, ACSF2, SLC25A17, LGMN, PXK, GPAA1, NDUFS8, KRT83, NDUFB2, KIF9, KANSL3, SLC39A11, GJB6, LRRFIP2, RHBDD1, GIT2, SH3BP1, WNT10B, DGKH, ZNF620, NAB1, PPRC1, STK40, DNAAF3, ZBTB21, ST7L, PHTF2, BTN2A1, ETV4, CRTC1, KIF19, MAP2K5, TECR, ABCB7, SPEF2, FBXO38, ZNF791, DEPDC5, C1QTNF12, NMNAT3, P2RX4, SCUBE1, PPM1J, TXK, GAA, ATP2B1, DPM1, KLRG1, FASTKD1, FRMD4A, MAP2K3, EXOC7, NEDD4L, GGCT, SHC1, MCEE, DNA2, NUP62, MED24, SLU7, SH3TC1, NDRG4, CDK11A, ARIH2, TTLL11, IDH3G, CTBP2, MAN2A2, PRMT7, NASP, TCTN1, ATG16L2, RPH3AL, ITIH4, KCNQ2, TULP4, GNG13, ZNF530, RABL3, CEP20, FAM86B2, RHBDL3, LCA5, TMEM232, SEC31B, HDAC7, STARD3, GRHL3, PPP6R2, PBX3, CACNB3, RECQL4, NBPF9, HDAC4, RABGGTA, FCSK, SYT1, LRRC8B, ARPC1B, NOS1AP, PAM, MYO1B, KLK10, BCL9L, DRAM1, BAZ2B, DNAJC27, ARHGAP26, MRTFA, BIVM, AMDHD2, BCL2L12, LARGE2, ENTPD8, IRAG1, PABPC4, CDC25C, EXOG, HYAL2, PAK4, FBXW10, TBC1D9B, TMEM98, KMT2C, ESYT3, TTLL3, RAB25, DAG1, TBC1D32, AANAT, SYBU, ZNF846, TARBP1, CSNK1G1, GBP3, ZNF584, KSR1, APBB3, MOCS1, SLC4A2, EPN1, LMLN, WDR62, ANXA6, PDP1, PDE4DIP, SPATS2, CALCOCO1, TULP3, SEMA3B, DMKN, IL17RE, PRKAR2B, TRAF3IP2, DNMT3B, PRRC2B, ITSN2, ULK3, HIC2, NUDT13, SCAI, NAGK, C20orf96, PFDN2, PRKAG1, GPATCH2L, LRP8, GRN, TMEM106A, ATXN3, EIF3E, USP37, ZBTB48, TJP1, SUN3, PARPBP, HMGN1, ITSN1, APRT, HROB, BCAP29, ACOT9, CD59, CNTNAP3B, GLS, ABCA1, DERL2, SLC26A11, HEXD, ZNF678, SUPT20H, RIOK1, MKNK1, TTC12, CERT1, APEX1, SLMAP, HEMK1, ADAM15, TMBIM6, BOD1L1, SYT12, PTBP1, METTL6, ZNF17, CNOT8, ITGB1, GPR155, SIK1, BEST1, NEBL, D2HGDH, GRB10, SYT7, GOLGA8B, ARL4A, HJURP, DGLUCY, ZNF417, FGGY, MANBA, TAGLN, IRF7, CCDC15, PSME3IP1, CAP2, MPHOSPH9, ETF1, PAQR3, MYO9A, ZNF778, SLC25A29, HYAL3, C6orf52, PSME3, HNRNPC, RBCK1, MAP3K15, IL32, MCOLN3, NPIPB5, PAM16, CARF, TUT4, RAI14, RNH1, CEP70, MRPS6, MAMDC4, ADAMTS7, GTPBP10, SLC17A9, VEZT, PHYKPL, POLR2J3, BANP, LTK, ARHGEF1, DPH5, ESPN, IBTK, MICAL1, ST3GAL2, ZNF816, GATAD2A, FGF8, PRDM1, IRF3, MRPL3, KMT2A, BTNL9, CMTM8, ABI1, TLK1, ZNF322, F3, FKBP2, EPB41L1, USP28, BKGD, GALT, LMBR1L, TBC1D9, ZNF185, ROCK2, RAB22A, IFT27, AMT, LDLR, DOCK6, METTL27, BRD9, TMEM225B, PIGA, RIBC1, CDK20, VPS29, SETD4, BCORL1, ZFP90, RUSC1, YPEL3, ARL16, PKP4, HECTD1, HLCS, ACCS, AUP1, RBM15, WASHC3, FAM227B, DOCK7, MR1, BROX, ZHX3, NABP1, SEC22C, PTPRE, EP400, ZBBX, PLEKHB1, RAPH1, MROH8, ABCD4, TVP23C-CDRT4, FCHSD1, CCDC7, SMARCC2, ZNF160, TMEM175, ATF7IP2, PALB2, RPGRIP1L, SLC45A1, CCNQ, DIAPH2, ITPK1, LBHD1, PAQR6, TBC1D22A, MSANTD3, SH3GL3, SFI1, UEVLD, PLEKHH2, LAG3, FHAD1, NARF, KAT6A, MPC1, DYSF, NTAN1, KDM1B, NFKBID, ARPC3, SFXN5, CAP1, ZNF266, ZNF197, ATP6V1C2, LPCAT1, TSLIG1, UBA7, TRA2B, ST6GALNAC2, TPRA1, PHF11, SLTM, SCRN3, SUN1, KCNAB2, MARF1, AASS, ATOSB, ACSL6, UBAC2, ANKRD13A, ARSJ, DENND10, TRPM7, SYCP2L, LYPD6B, CENPS-CORT, ESCO1, FAM221A, BICD1, DCAF17, AGTPBP1, ASCC2, NCKIPSD, SOCS7, MYO15B, PALM, SYNRG, LRRC28, PAX6, THOC2, SLC22A5, C14orf93, CROCC, ITGAX, SPATA20, COP1, GARNL3, CARD8, ATP2C2, PLEC, SETDB2, CPNE7, NCBP3, GOLGB1, XPO1, COQ8B, DMAC2, MLST8, RAB4A, URI1, OSTM1, PEAR1, GABPB2, POLE2, SLC43A3, TDP1, CFLAR, CFAP46, ABHD11, RALGPS1, DUS4L, LSM14A, TMEM116, ZNF875, TMEM253, DUOX1, HDAC10, MICAL2, SCMH1, NAPRT, NQO2, RCC1, ZNF222, AACS, RAD51, ATP2A1, PIGF, VPS28, FNTB, MLX, HCFC1R1, POMT1, NCAPG2, GPR162, AMPD2, ITGB1BP2, NSMCE2, CSDE1, CEP164, ZCWPW1, SPOP, CDKL2, PTBP2, SLC68A1, WDR31, DOP1A, AP2M1, UBR7, PIGH, GRAMD1B, BMAL2, MAPK8IP3, PSMD13, GPHRB, NISCH, SPDL1, CYREN, TIRAP, ALDH3B1, RNF135, PIF1, LARP1B, ERMP1, TMEM127, FAM81A, MAP2, PDCD6, SLC35D4, MAP2K4, RNF123, C1QTNF1, ABTB1, U2AF1, FKBP10, FLT3LG, KIAA1328, DDX3Y, EBF4, PMFBP1, RTN2, PKD1, FYN, BAHCC1, PAK6, ARHGAP27, RNF185, ZNF706, CD46, TTL, IRAK1, JADE1, SEL1L3, MAP3K1, CCDC91, POT1, TCP11L2, AXDND1, SMC2, MPDU1, SUB1, ERI1, METTL15, EME1, DNAJC10, DRC4, EVPL, NUP54, STAG2, COL16A1, CAPN7, LRRC37B, ANAPC11, DNAJC24, NT5C3A, VPS39, PRKCSH, MIEF1, CLK4, SNUPN, FYRD1, ARHGAP40, CASP8AP2, RAP1GDS1, TMEM107, ST20-MTHFS, SSH2, GFUS, KIAA0825, RBM26, NOSIP, ROBO3, OSBPL6, MYO18A, ADPRH, GABRG2, SLC29A4, GTF2IRD2B, NAP1L1, CCDC163, MPZL1, SH3GLB1, RRN3, IFIH1, RELL2, SLC35A2, NXPE3, SNX17, ZSCAN31, SHOC1, ZNF385B, ENTREP1, ADGRF1, PNPO, ST3GAL5, CPT1B, MROH1, ANKRD18A, S100A6, ZNF512, CFAP221, C1QTNF6, SPATS2L, SCYL1, HMG20B, BTBD9, NPIPA8, NIN, HAP1, NENF, MACC1, S100A4, RPS6KB1, DENND1C, DNAJC17, EIF2A, ADGRA3, MUC1, PICALM, PHF1, CANT1, OSBPL8, EYA3, GSN, HSD11B1L, ANKRD11, NAA60, PPP1R1C, KRT80, SEC16A, ZFAT, LRP12, MAP1LC3B2, MTMR11, GEN1, PCM1, MIOS, COPB2, ZNF45, DNASE1, SDHA, NFATC2, UBE2G1, PUM2, IFT122, RAD51D, PER3, CCDC18, TSFM, HSF4, TEAD4, CHMP1A, SSR2, BCAT2, ASXL1, SRSF6, MVB12A, LRRC37A2, TMEM62, ARRB2, ASB1, TRA2A, NAPB, CRLS1, KLC2, DHRS2, TBC1D23, CENPK, CCDC74B, NUBP1, HAPLN3, FHIP1A, TMEM117, LSR, RMDN1, HERC2, EFHC1, SLC17A7, NIT1, LRRC46, CIRBP, ZNF446, C1orf116, PRKCD, DDX60L, MRPL9, FANK1, ZGPAT, ERC1, MIPOL1, TMEM182, SIRT6, FUT3, ANKRD26, ARL13B, IFT172, NRF1, PRRG4, FAM3A, GPN3, CELF1, DCXR, ICMT, ISYNA1, NBEAL2, AURKA, LARP7, MAPK1IP1L, BPTF, KRABD4, SPACA6, FOXN2, MFF, ZNF558, RFC2, PTK2B, TARS2, AKAP13, NEDD4, TBCK, WASHC4, MT1X, CATSPER3, ASPH, NUP107, FHOD3, IL31RA, CEP63, ARHGEF11, PLCB4, SLC9A5, LONRF3, MYL9, TCF7L2, TMEM218, OSBPL3, KIF12, RABGEF1, TBL2, CEP41, NDEL1, BORCS8-MEF2B, IGFL4, RHBG, RABGAP1L, GPS1, NMRK1, KIF27, UNC5A, CFAP251, CSPG5, PLEKHA7, TTC39B, SKIC3, RER1, ATG13, SULF2, MIMS1, NUMA1, ZNF562, HYI, ZNF721, PTK2, KCNG1, ARFGAP1, PLEKHA6, MOK, RPL17, MRPL43, PPP1R9A, SLC44A3, CFAP119, USP35, ZNF107, ARSD, AFMID, TET3, CEP126, WDR13, HACD1, CDHR3, TSPAN14, QTMAN, ZNF30, BCOR, CNTNAP3, ELOC, YIF1A, RPS6KB2, TARS3, COLGALT2, STRA6, CD163L1, PFDN5, RUFY2, TNNT1, GLB1L, NT5C3B, MPZ, BBS1, TTC31, MIER3, SCLT1, PCSK4, DDX50, ZDHHC20, DPP8, LCAT, SLC24A1, DENND1B, KIF13A, HPCAL1, CLUL1, LRP2BP, PANX2, GINS1, SLC7A6, ZDHHC11, GAPVD1, ALS2CL, RPL10A, DLST, HIVEP1, ZNF711, PABPC1L, OXR1, TFDP1, CCDC138, SLC25A37, IL15, PNCK, RTF2, ERAP2, IRAK4, FGFR1, DRC3, ZDHHC1, RAD51AP1, ELMO3, SLC38A9, MSRB3, RCE1, KLHL5, ARFIP1, TRPV2, TCF12, RAP1GAP, REPS1, GLMP, CEP97, FAM222B, TVP23C, ADCY7, ZNF483, FER1L5, MEIS2, GGT1, SLC23A3, HADH, PAPOLA, HRAS, MFSD8, KLRG2, ZNF419, TOGARAM1, PORCN, PLAGL1, RFK, TMEM18, CNEP1R1, NME6, USP36, SPEG, ZNF618, ZSWIM8, TTLL13, ATP5MG, PSPH, P3H3, SRA1, VPS36, NUDCD3, EPN3, PCBP4, STPG1, ELAPOR2, TBC1D5, EXTL3, NCSTN, FAM13B, SLC20A1, TBL3, ASAH1, CREM, TMEM150C, ELFN2, NFRKB, N4BP2, IDE, NSD2, AAK1, RBM39, TRNT1, HIVEP3, GPAT2, EBAG9, SLC38A2, MROH6, NUP93, NDUFAF2, SENP7, BTBD2, SLK, MEGF6, STYXL1, PEAK1, TTC38, SGO1, FEZ2, C2orf76, MPPE1, ATG10, GADD45G, ADAM22, CLDN15, FANCE, ATF2, FGFR2, AHNAK, GDPGP1, AKR1E2, RBKS, MED14, RFNG, STPG4, PLEKHA4, POU6F1, PHB2, FBXO24, SLC25A38, OBSL1, ZSCAN32, SSH3, CAST, KANTR, EML2, NRG4, USF3, NBPF15, NPHP3, RNF170, FAM156A, CATSPERZ, PCYT2, SUOX, GLCCI1, ANO1, CCDC25, FTCDNL1, MLF1, TNFSF13B, C9orf85, ATG2A, ULK4, INPP1, UBE2E3, WDR90, RPS6KL1, ELAVL1, FDXACB1, MRE11, SANBR, DYNC1LI1, ELAC2, CCNP, KCNH3, PIWIL4, BCS1L, MLH1, PATZ1, STEAP3, TBL1XR1, CD44, SPG7, SHMT2, AFG1L, LVRN, ZNF146, DGKA, TSG101, SYTL3, RAP1B, LRP1, FAM227A, EMID1, C1orf159, TMEM260, KPNA5, ADSS1, UBE2J2, ZNF749, MRPL19, EIF4E, LITAF, CS, MNMIP1, MDM4, SLC43A1, MXRA7, ARMC6, RBM23, CALHM2, NAALADL2, FBLN7, LTBP1, PET100, SLC26A6, PDE11A, SS18L1, CACNA1H, OSER1, EFCAB6, STEAP1B, USP53, CACNB4, LMBR1, TBC1D1, KLC1, MIS12, CDK11B, U2AF1L4, UBXN1, APH1A, GOSR2, PRPSAP2, CCDC150, AP1G2, CCNYL1, NAT1, FRAS1, NPR3, RELCH, MEF2A, LYSMD2, FIGNL1, SAXO2, USE1, TPP2, SKAP1, CCDC191, MAP4, KIFC3, TJAP1, MNAT1, ADAM8, SPIN1, LETMD1, ENTR1, ARF1, KIAA0586, ADGRE2, PSD4, MIA3, LMO7, KIF23, SUCO, RPS6KC1, BANK1, GALK2, PPFIBP1, ICE2, TTC23, CCDC68, FRMD6, NCOA3, PPP2R5C, COBLL1, POU2F1, CNNM2, ERP44, DYRK2, PRDM2, STAU2, CD72, ARHGAP23, C8G, MAPT, THAP3, SYNE3, RNASET2, FBRSL1, CHPT1, ING4, DENND6B, CCDC50, AOPEP, TSNARE1, SECISBP2L, METTL4, RAD1, RAPGEF2, GDI2, TFR2, P2RX5, SERPINB6, ACIN1, IL17RC, PWWP2A, CEP162, RALY, PIP5KL1, TIAM2, NRP1, REC8, TSLIG2, IMPACT, ARK2N, GLB1L2, PRRG2, UBE2N, SMCO2, CLCN2, SH3YL1, FBXL12, CREBBP, RSKR, UBP1, NAP1L4, BABAM2, USP10, HIPK1, SEC13, GTPBP8, SMC4, PIGQ, PIGN, RSL24D1, SLC25A14, MTMR3, TOP1MT, ACP7, CALML4, POFUT2, AIG1, METTL25B, MYOF, TMEM63B, TNIP1, ADIPOR2, RUBCN, SNX11, SYTL1, C11orf65, ZC3H18, TARDBP, DUS2, AP3S2, PTMA, EPS15, B4GALNT3, PDZD7, MEGF8, CLEC2D, MADD, USP21, TANGO2, PRUNE2, ENTPD6, RAP1GAP2, MGAT5B, MYL5, C2CD2L, SH3BP2, COBL, DCTD, JMJD7-PLA2G4B, ZNF283, AHI1, ZNF587B, SLC35B3, BTBD19, TCIRG1, FAM228B, ARMCX5-GPRASP2, ALG13, PRC1, LNPK, NEIL2, CASP8, RWDD2B, P4HB, CELSR3, MTMR2, SLC7A7, OBSCN, CCM2, TRAPPC6B, SCARF2, TRAPPC6A, CEACAM19, ZNF516, SLC29A1, HACE1, RFX3, DENND2B, NRIP1, TMEM106C, ZNF227, DISC1, C8orf58, LAMC3, EIF4G3, NPIPA1, KLHDC9, SLC30A6, RANBP17, EEF1D, TOM1, CTSS, TMEM63C, HSF1, MET, PAX2, SEC31A, DIAPH1, SEMA6C, TREH, BZW1, SON, CFAP73, SORBS1, HDAC9, RECQL5, NEK5, COPZ1, TOP3A, MDM2, ALKBH6, NAPSA, CEP57L1, COLGALT1, NEK11, ZNF26, STK33, CSAD, NIPA2, IMMP1L, ACBD4, DNAI4, NBPF3, C21orf58, DSTYK, TRMU, RGL3, GUSB, BRCA1, ADGRG1, PPFIA3, PACRGL, RNASE1, ANKMY1, MED20, FCGRT, GPER1, USO1, PBX4, CHD3, ODAD2, RAPGEFL1, PCBD2, STAT2, PCK2, PRSS27, TBC1D13, SUPT5H, RERE, CTNNB1, KCTD21, ZNF211, ADGRB2, DNAJC11, PPP1R12B, FANCI, GTF2I, PPP3CB, PFKM, ZNF34, LIN54, RFFL, NF1, PPM1A, CDKL3, TASOR2, LETM2, CRAMP1, FBXW11, SDCCAG8, RCAN3, CAMLG, RBMS2, CMTM7, DNAJC7, NT5C2, DHRS12, WDR27, CACNB1, LIMS2, MLLT10, VPS50, SYNJ2, ANP32B, CD36, SNRNP27, SMAD5, LRRC23, STAP2, SERAC1, TRPV1, PSMD11, ARSA, TNRC6C, FAM76B, EPN2, PITPNM2, PPP4R4, PPARGC1B, MAN2C1, HMBOX1, MISO1, PABIR3, APLP2, PDSS2, DAP3, MATR3, ZBTB38, PPIA, ELP2, NEK7, ELMOD1, CGREF1, APOO, GSE1, CYB5R5, EFCAB12, TRPT1, AGAP3, ZCCHC17, LIPE, DTNBP1, ACAD11, YME1L1, RNF32, ATXN2L, IGSF8, FOXN3, ZCCHC7, SMPDL3A, ZNF155, ASAP1, ACSL4, ATAD2B, SYTL4, PINX1, ODF2, APTX, HPS5, DYRK3, LARP4, BTN3A3, TM7SF3, PRSS51, UBE2F, GMIP, METTL8, PROSER1, PHKA2, AKAP10, NGLY1, EXOSC9, CCNE1, NRDC, AP1S2, SFMBT1, FOXP1, SYTL2, NME3, FAM24B, BCAS3, TAPT1, DENND3, EHMT1, DENND4B, FIP1L1, HBP1, MBIP, PRMT9, ANKRD54, AZIN2, SLC4A7, APLF, RETREG3, IP6K2, SMARCD3, GNB1, IQCB1, ABLIM2, SLC4A3, UBXN2B, DDX42, MUTYH, ALDH5A1, JUP, DLG2, CARD9, NCAPH2, SRRM1, MAP3K6, DZIP1L, RACGAP1, ZNF518A, TGFBR1, OGDHL, PPIP5K2, COL27A1, CSNK1E, USF1, TARBP2, NECAB3, ZMYND8, CFAP69, FANCA, TMEM161A, USB1, CENPI, TMCO4, ACAD8, KLK8, ANKRD36, HNRNPH1, YAF2, CCDC148, RBSN, LOC102724594, ZDHHC7, TMEM143, PTBP3, XRRA1, ALG10, CYBC1, DNAJB4, IMMT, ECHDC2, LYRM1, ZNF707, WNK1, LEMD1, PPP2R2D, CTNND1, TMEM267, FLYWCH1, MCCC2, CNIH2, BMP7, SLC27A6, SCFD1, COL7A1, WASF1, ANO6, ZNF189, SNRNP70, MTO1, USP8, TSNAXIP1, SPNS2, RPL3, ETV1, F5, TRIM3, UCHL5, CATSPER2, PACC1, MYO9B, ELMOD3, TAF6, PRDX5, FKBP1B, ALG2, LYPLAL1, RPAP2, APBB2, ZNG1E, DNAH1, AMIGO2, PTPA, ZNF655, ESYT2, S100A13, PTPRM, SDR39U1, IQUB, CDK7, SIRT7, KIF3C, PHF20L1, ARID4A, SS18, SLC9D1, ANKRD6, KCTD7, TET2, RAB28, VIPR1, EIF4A2, SMTN, SPATA18, BCLAF3, HNRNPA2B1, MARK3, SPOCD1, DRG2, SCML1, TCF3, SLC67A1, ADAMTS15, VPS51, ZNF302, PCBP3, FOCAD, SBF2, GTF2H1, CHEK2, MMP17, DMTN, CTSB, JAG1, NPHP1, CETN3, RANBP3, PLEK2, PRR7, CHKA, PDE9A, ZKSCAN5, NCOR1, HDHD2, NSL1, MAPK6, RAB34, SEC24B, DFFB, TRMT2B, TSGA10, SEC61A2, MTRF1, PTPRH, ANO8, RINT1, TUBE1, SCN8A, ZNF7, ZNF611, RCCD1, RFC5, DCAF8, NR4A3, ABCA4, CYP3A5, DDX46, GABARAPL1, THBS3, NOL3, GIGYF2, MECOM, CCDC73, FAAH2, RAB30, BRD1, ALOX12B, MATCAP1, IZUMO4, ZNF487, TMEM254, F12, GLS2, PCMT1, COA8, ZNF821, BBS9, KLF8, PCNT, BICD2, OVOL2, FLNB, TAF1A, PLCB1, SRSF5, APLP1, HSD17B1, MRRF, SLC3A2, THSD1, DUS3L, KIAA0753, SLC25A30, MUS81, CYRIB, NR6A1, HPS4, NFATC3, PLBD2, SH3D19, GPR143, LMF2, PLD1, CDK4, WHRN, ADCK1, METTL2B, DCLRE1B, ATG12, SCRIB, PKD1L2, PRKAR1A, CD99L2, SETD2, TC2N, ANKRD36C, ELOVL1, ZNF383, SLC25A39, BEND7, METTL21A, ZDHHC24, INTS4, CHCHD6, ITGB1BP1, RAD52, EEF1AKMT3, AURKB, DUSP28, HUWE1, QRICH2, ZNF175, SPTSSB, OGFOD2, ZNF202, USP54, ZNF280D, TCOF1, VPS26B, KYAT3, CASP10, RALGPS2, TMEM14B, WDR41, CHEK1, TCTN2, RAB3IL1, ZNF280C, ANXA1, DEPDC4, DNHD1, IGFN1, LSS, ERCC8, THAP6, CDK2, TMEM268, SCART1, FDPS, STARD8, PGAP2, CLHC1, UPF3A, CDK16, ZNF276, AAMDC, TENM3, RBFOX2, CRACR2B, NECTIN4, IL15RA, ANKLE1, AARSD1, ARMH1, NR1H3, ACVR2B, IL20RA, UMAD1, SBF1, CA8, FBLIM1, CFAP70, TMX3, RCHY1, CPSF4, ADGRB1, FAM161A, CSRNP2, SKP1, SYNGAP1, AKAP9, PHC1, PGAP1, INTS14, AP3D1, ANK3, MND1, TECTA, FER, ZNF652, MELK, TPD52L1, MTX3, AXIN2, NUDT1, FAM135A, CAPRIN2, SHMT1, ANKHD1, SARAF, IQCE, TEDC1, HLA-A, LRCH3, ECI2, HSD17B14, OPA1, ZNF664, RBMS1, SLC16A4, GMPR2, FAF2, GTF2B, RNF213, R3HDM1, CHD1L, ARMC10, FAM219B, MYNN, MBTPS1, TRMT61B, RBM5, TATDN1, BTBD10, MCTP2, AGBL3, ADGRG5, ACYP1, ATG9A, HMGB1, KLHL7, ZMYM2, HDAC8, CARMIL2, TOP6BL, ANO10, NDUFAF7, GALNT6, POLD1, SMPDL3B, RAD9B, SMC6, ZNF79, KIAA1191, HAUS2, IDH3A, HAGHL, IFI27, GRIN1, ANKRD10, TRPC1, MCTP1, ANKRD23, MST1, SLC10A7, LYN, PRORP, DMPK, ACACA, PLPP1, EI24, CYP4F3, PRKRIP1, NEIL1, DOC2A, TP53I11, ZSWIM7, AGAP4, ZNF789, CUZD1, MRPS28, ARAP1, UBE3B, PYROXD2, TADA2A, RMP64, PHF14, TGFBR3, RHPN1, MRPL10, ANKRD28, ANKFY1, ZNF614, PPP4R1, ZZZ3, LIME1, BRIP1, SPTBN2, FAM193B, CSF2RA, ZNF518B, KLHL24, LRIG2, RSRP1, C5orf22, TBC1D7, COMMD4, PARG, UBE2D4, CPLANE2, USP49, ZNF133, SYNE4, TMEM147, ZC3H13, PRKX, RAD9A, NLRP1, MTURN, ATG7, ZNF320, IGSF1, NME7, PGF, ENSA, NTAQ1, GOLIM4, CAMKK2, EPSTI1, TMEM25, SHF, IFI27L1, MOB2, IL4R, UPP1, TMEM230, RPL22L1, PRMT2, PARP16, CCDC57, RGS5, TOP3B, HMGXB4, NR4A1, ECT2, PLSCR4, MBD5, PIGT, NICN1, ADGRE5, CCNB3, HSH2D, YAP1, PROCR, LTBP4, GREP1, POLM, MED16, STK38L, ZNF708, LEKR1, FKRP, ABAT, LUC7L, AP3S1, LTAP1, MBNL2, ERI3, NHSL1, XPO6, FKBP7, DNAH6, CFAP61, EPGN, PPOX, DMTF1, MACF1, ADHFE1, CERS4, CCDC78, AP1G1, RGPD5, SPIRE2, PIGX, TPGS2, MAP2K7, NSD3, GABRD, RABL2A, ATP11A, INO80E, RHOC, PALD1, ZNF254, GCNT1, BIN1, ZNF41, IL6R, CELF6, PKIB, RUNDC3A, CBY1, TPCN1, G6PC3, ATG5, TRAF3, TNFRSF9, SRPK2, CAMTA1, NADSYN1, NLRC5, RHEBL1, CTTN, SGK2, MTHFD2L, EMC10, RBM41, NPM1, CIB2, ZNF286A, CA12, NOTUM, WNK4, VMA22, GRM4, TCEA2, MAGEA2B, FAAP20, KIZ, RNF144B, DDX55, CUX1, ZBED1, FXR1, ZNF180, SERGEF, GET1, NPM2, MSH4, ZNF641, RPP38, WBP1, VEGFA, SLC25A23, RBMXL1, AGTRAP, ARHGAP17, ENTREP2, HBE1, UQCC1, SLC35B1, DNAJC25, LHX6, IFI16, MAP3K3, EPB41, CYP4F11, AK2, PLXNB1, DCTN2, LAT2, HOXA3, FAM13A, RASGRP2, PNPLA7, MAGI3, NAA16, ELAPOR1, ORC5, ZFX, NME4, UMPS, RAPGEF1, CDK5RAP2, CAPS2, PSMG1, CKMT2, STXBP2, SCAPER, CLDN12, POLR1B, MDFI, ANGPT2, DDX59, FLNA, MGA, GSDMD, COMMD10, CFAP410, GPR137, CMC2, ATP5PO, CACNA2D2, TMEM52, PLXNB3, SETD9, CPSF7, CEP250, FAM186B, NBPF12, ADGRV1, CREB1, JTB, GFM1, NRGN, BOC, VOPP1, PRXL2B, MST1R, DLG1, LIN9, OASL, ZNF615, CYLD, RO60, VSIG10, RWDD3, DNAH14, ADARB1, TBCEL, RNF146, OSBPL9, SH3TC2, SOS1, NSUN2, LGALS9, NECAP1
